Paper: PMC4754746 (part 3 of 4)
Gene lists read by software from the paper's tables and supplementary files (Rummagene). Names were converted to human gene symbols, whatever the organism studied; row order is not kept.

Column: srep21181-s12.xls-AD-Male_Adulthood; srep21181-s12.xls-AD-Unnamed_7
Caption: Supplementary Dataset 11
Genes (42): ABCA1, ACACB, ARHGAP19, ARHGAP21, CAPN3, CDK5RAP2, CFAP70, CHKA, CHST3, CPT1B, CTNNA3, CTSH, CYP2C8, DST, ENPP2, EXOSC10, F3, F5, GDF15, HIP1, ITGAX, JAKMIP3, LCAT, LDB3, LPAR3, LRP2, MINDY1, MSS51, OGT, P2RX7, P2RY13, PFKFB3, PRND, RAPGEF3, RYR1, SERPINE2, SLC39A12, TEP1, TF, TP53BP2, TPP1, USP54

Column: srep21181-s12.xls-Autism-Male_Prenatal; srep21181-s12.xls-Autism-Unnamed_1
Caption: Supplementary Dataset 11
Genes (59): ADA, ADCY1, ANOS1, ATP2B2, CNR1, CNTN4, CNTNAP2, CUX2, DIPK2A, DLG2, DLGAP2, DRD1, EPHA3, FGF10, FOLH1, FOXO1, GABBR2, GABRA5, GJB2, GPR155, GPR50, GRM3, GSTM1, HOMER1, HTR2A, IGF2, ITGA6, LDLRAD3, LRRTM3, MAOB, MEST, MRTFB, NEUROG1, NLGN4X, NPAS2, NRG1, NRXN3, NTRK2, PAX6, PDLIM7, PIK3R1, RARB, RELN, RXRA, SEMA5A, SHANK2, SHMT1, SLC12A6, SLC1A2, SLC6A1, SMO, SORCS3, SORL1, SPR, STK39, TBL1X, TBL1Y, TCN2, TFPI

Column: srep21181-s12.xls-Autism-Male_Purberty; srep21181-s12.xls-Autism-Unnamed_4
Caption: Supplementary Dataset 11
Genes (24): ATP6V0C, CALCRL, COMT, FOSB, GABRA1, GABRA4, GAD2, GLO1, GSTP1, HLA-C, LRRTM2, MAP2K2, MT1A, NOSTRIN, NPY, PCBD1, PPP1R1B, PPP4C, RPL10, S100A12, SCT, TAC1, TMEM100, UBL5

Column: srep21181-s12.xls-Autism-Male_Adulthood; srep21181-s12.xls-Autism-Unnamed_7
Caption: Supplementary Dataset 11
Genes (7): DAO, HSD17B3, MET, MOG, PRODH, SCN1A, STK38

Column: srep21181-s12.xls-BD-Male_Prenatal; srep21181-s12.xls-BD-Unnamed_1
Caption: Supplementary Dataset 11
Genes (99): ABLIM1, ADA, AKAP9, ANK3, APOD, ASAP2, ATP2A2, ATXN1, BRCA2, CA2, CACNG5, CAMK2A, CAPN6, CBLN2, CDH12, CHRM3, CIT, CNR1, CNTN1, CNTNAP2, CUX2, CYP39A1, DGKI, DIO2, DLG2, DRD1, EGFR, EGR2, EGR3, FGFR1, FGFR2, FLNA, FZD2, GABBR2, GABRA5, GAL, GNAL, GPR50, GRIA1, GRIA2, GRM3, GRM4, GSTM1, GSTZ1, HDAC1, HDAC9, HOMER1, HOMER2, HTR2A, INHBA, MAGI1, MAOB, MAP2, MC5R, MEGF10, MGAT4A, NEUROD1, NEUROD4, NEUROG1, NOTCH3, NPAS2, NPAS3, NR2F2, NR4A3, NRG1, NRP1, NRXN3, NTRK2, NXN, PAWR, PDE10A, PDLIM5, PLCE1, PLD2, PMCH, PRKCA, PROKR2, PSRC1, PTPRD, PTPRG, RARB, RELN, ROR1, RORB, RXRA, SHMT1, SLC12A6, SLC1A2, SLC22A6, SLC6A1, SLC6A13, SPR, SSTR1, SSTR2, SYNJ1, TACR1, TGIF1, TIMELESS, VWF

Column: srep21181-s12.xls-BD-Male_Purberty; srep21181-s12.xls-BD-Unnamed_4
Caption: Supplementary Dataset 11
Genes (25): ASCL1, CNTFR, COMT, DGCR6, FOXQ1, GABRA1, GABRA4, GAD2, GBP1, GLO1, HLA-C, IGFBP7, IMPA2, ISYNA1, LMOD1, MYDGF, NPY, NQO1, PDIA2, PLCD1, PNMT, PPP1R1B, S100B, SCT, TAC1

Column: srep21181-s12.xls-BD-Male_Adulthood; srep21181-s12.xls-BD-Unnamed_7
Caption: Supplementary Dataset 11
Genes (18): ASTN1, ATP13A4, CMKLR2, CTSH, DAO, DMTF1, DST, ERBB3, FBN1, GABBR1, GPC5, GRIN2C, HIP1R, INPP5B, ITIH4, P2RX7, PRODH, SCN1A

Column: srep21181-s12.xls-Schizophrenia-Male_Prenatal; srep21181-s12.xls-Schizophrenia-Unnamed_1
Caption: Supplementary Dataset 11
Genes (172): ADA, ADCY1, AKAP5, AKAP9, AMT, ANK3, ANOS1, ANXA5, APOD, APP, ASPM, ATP1B1, ATP2B1, ATP2B2, ATP2B4, ATXN1, BMP6, BRCA2, BTG2, CACNG5, CAMK2A, CD4, CD99, CDC25A, CELSR1, CHL1, CHRM3, CIT, CLDN11, CNR1, CNTN1, CNTN4, CNTNAP2, COL25A1, CXCL8, DAB1, DAB2, DGKI, DICER1, DLG2, DLGAP2, DRD1, DSP, EGR2, EGR3, ESCO2, FAH, FGF2, FGFR1, FGFR2, FIGN, FLNA, FN1, FOLH1, FSTL1, FZD1, GABRA5, GAL, GFRA1, GFRA2, GLI2, GNAL, GPC6, GPR50, GRIA1, GRIA2, GRM3, GRM4, GSTM1, GSTZ1, GULP1, H2BC11, HDAC9, HOMER1, HOMER2, HRH2, HTR2A, INSIG1, ITGB1, ITGB8, KCNAB1, KCNE1, KCNQ5, KIAA0513, KIF3A, LAMB2, LIFR, LRRTM3, MAGI1, MAOB, MAP1B, MAP2, MC5R, MEGF10, MYH9, MYL4, NECTIN2, NEFM, NEO1, NETO1, NEUROG1, NLGN4X, NOTCH1, NOTCH3, NPAS2, NPAS3, NR4A3, NRG1, NRP1, NRXN3, NTRK2, NXPH3, PARD3, PAWR, PAX6, PBK, PCDH7, PCDH8, PCDHB11, PDE10A, PDE7B, PDLIM5, PDZD2, PEA15, PHGDH, PLAT, PLP1, PLXNA4, PMCH, POU3F2, PPP3CA, PRKAA2, PRKCA, PRKCE, PTGDS, PTGFRN, PTGR3, RARB, RELN, RGS16, RGS8, RORB, RPH3A, RXRA, SDC1, SDCBP, SELE, SEMA5A, SHANK2, SHMT1, SLC12A6, SLC1A2, SLC30A3, SLC5A7, SLC6A1, SLC6A13, SNX29, SORCS3, STON2, SV2C, SYNJ1, TACR1, TGFBR2, TGIF1, TGM2, TIMELESS, TIMP3, TNFRSF1A, TNR, VWF, WIF1, ZEB1

Column: srep21181-s12.xls-Schizophrenia-Male_Purberty; srep21181-s12.xls-Schizophrenia-Unnamed_4
Caption: Supplementary Dataset 11
Genes (52): ALDH9A1, AS3MT, ASCL1, C1QB, CHST8, CLDN5, COMT, CXCL16, CYBA, DGCR6, EGR1, FOXQ1, GABRA1, GABRA4, GAD2, GJB6, GLO1, GNA12, GPM6A, GPR137B, GSTP1, HAPLN2, HLA-C, HSPA1A, HSPA1B, IMPA2, LMOD1, LRRTM2, MAPKAPK3, MBP, MVD, NFKBIL1, NPY, NQO1, OLIG2, OLR1, PDIA2, PEMT, PLCD1, PLEKHF1, PPP1R1B, RENBP, S100A10, S100B, SAT1, SCT, SDCBP2, SLC25A1, TAC1, TAP1, TBCA, UCP2

Column: srep21181-s12.xls-Schizophrenia-Male_Adulthood; srep21181-s12.xls-Schizophrenia-Unnamed_7
Caption: Supplementary Dataset 11
Genes (33): ABCA1, ACACB, ACSL6, ASTN1, CCDC88A, CTNNA3, DAO, DDX17, DST, ERBB3, ERBIN, FBN1, GABBR1, GIPR, GLUD2, GRIN2C, ITIH4, LDLRAP1, MACF1, MET, MOG, MSS51, MYO9B, NFASC, P2RX7, PIK3C2A, PLA2G4C, PRODH, SCN1A, SPARCL1, ST18, TF, WNT1

Column: srep21181-s12.xls-PD-Male_Prenatal; srep21181-s12.xls-PD-Unnamed_1
Caption: Supplementary Dataset 11
Genes (38): A2M, ANG, APP, ATXN1, CARD8, CIT, CNR1, COLGALT2, CXCL8, DLG2, DRD1, EGFR, EPHA4, FOXO1, GFRA1, GFRA2, GPNMB, GSTM1, GSTZ1, HOMER1, HTR2A, IGF2, MAGI1, MAOB, NEFM, NEUROD1, PLXNC1, PPP3CA, SEMA5A, SLC5A7, SNCAIP, SPP1, SPR, SSTR2, STK39, TCIM, TGM2, TNFRSF1A

Column: srep21181-s12.xls-PD-Male_Purberty
Caption: Supplementary Dataset 11
Genes (34): ALDH9A1, ASCL1, B2M, BAD, CDC34, CENPX, COMT, CST3, DDIT4, DECR1, DPP7, EPHX1, FTH1, FTL, GSTP1, HMOX1, HSPA1A, HSPA1B, IMPA2, ITGB2, LENG1, MX1, NDUFA1, NDUFA2, NQO1, PDIA2, PEMT, PLCD1, PNMT, RIDA, SERPINA3, SLC2A13, SNCB, UBE2L6

Column: srep21181-s12.xls-PD-Unnamed_4
Caption: Supplementary Dataset 11
Genes (33): ALDH9A1, ASCL1, B2M, BAD, CDC34, COMT, CST3, DDIT4, DECR1, DPP7, EPHX1, FTH1, FTL, GSTP1, HMOX1, HSPA1A, HSPA1B, IMPA2, ITGB2, LENG1, MX1, NDUFA1, NDUFA2, NQO1, PDIA2, PEMT, PLCD1, PNMT, RIDA, SERPINA3, SLC2A13, SNCB, UBE2L6

Column: srep21181-s12.xls-PD-Male_Adulthood; srep21181-s12.xls-PD-Unnamed_7
Caption: Supplementary Dataset 11
Genes (12): CDK5RAP3, CYP2C8, DMTF1, DOCK5, GLUD2, HIP1R, KANK1, PIK3C2A, SCN1A, STAP1, TF, USP40

Column: srep21181-s3.xls-Sheet1-Unnamed_3
Caption: Supplementary Dataset 2
Genes (54): ACKR3, ADRA2C, ANKRD9, ASCL2, ASPNAT, ATOH8, B3GALT6, BEST3, BTG2, C11orf96, CHST9, CITED4, CRLS1, EGFR, FAM181A, G0S2, GDF1, GP1BB, GRP, GSX1, HELT, HEY1, HSPB3, ID4, IGSF11, LKAAEAR1, MC4R, MFNG, MSTN, NDUFAF8, NICOL1, OLIG2, PCSK1N, PGP, PLAAT1, PLIN5, PRR7, QPRT, RARRES2, RASD1, SDF2L1, SDHAF1, SFT2D3, SIVA1, SLC39A3, SOX8, SP9, TMEM121, TMEM160, TMPRSS9, TPGS1, VIPR2, VWC2, ZNF771

Column: srep21181-s3.xls-Sheet1-Unnamed_11
Caption: Supplementary Dataset 2
Genes (37): ACKR3, ACY3, ARL17A, ASCL2, ATP8A1, B3GNT2, BMP3, CA10, CNTN5, CX3CR1, DIRAS2, FAM135B, GPR37, GRIA2, GRIK2, GRM2, ID2, IL1RAPL2, IL34, KCNH8, KCNJ9, KIRREL3, KLHL1, NIPAL3, NLRP2, NPIPB15, PCSK5, PTGES, RBM11, RIPOR2, RORB, SLC4A10, SOHLH2, SYN3, SYNJ2, VSTM2A, YPEL2

Column: srep21181-s3.xls-Sheet1-Unnamed_15
Caption: Supplementary Dataset 2
Genes (37): ARL17A, BCAS1, CA8, CHST15, FNDC1, FREM1, GPR139, GPR17, GPR22, GPR27, GREM2, HAPLN2, HES7, IL34, KCNJ9, KIF26A, KIRREL3, LRRC26, MAB21L4, MAPK15, MLIP, MST1, NTNG2, P2RY11, PABPC1L, PCDH8, PJVK, PROKR2, PTCH2, SBK1, SBSPON, TRIM74, TTC21A, UTF1, VWA3A, VWC2, ZNF497

Column: srep21181-s3.xls-Sheet1-Unnamed_19
Caption: Supplementary Dataset 2
Genes (193): ABCD2, ABHD6, ACKR3, ACOT2, ACY3, ADAMTS15, ADORA1, ADTRP, AGTR1, AKR1A1, ALOX5AP, ARL17A, ARL17B, ARRDC4, ASAH1, ASCL2, ATP6V0B, ATP8A2, B3GALT2, B3GAT1, B3GNT2, BPNT2, BTBD1, C11orf96, C15orf61, C1GALT1, C1QTNF3, C1orf216, C9orf72, CABP7, CADM1, CAMK4, CCDC126, CHST15, CLVS1, CNIH1, COMMD6, COX6C, COX7B, COXFA4, CREG1, CRLS1, CSF1R, CSRNP1, CSRNP3, CTXN3, CX3CR1, CYRIA, DAB1, DACT1, DPY19L3, DRD5, DUSP1, DUSP2, EML1, EPB41L4A, EPHA7, EPHA8, EVI2A, FAM163B, FAM171B, FLRT2, FOLR2, FPR1, FRMD3, FRMD4B, GDF5, GET1, GLRX, GP1BB, GPD1, GPR12, GPR139, GPR21, GPR22, GPR27, GPR34, GPRIN3, GREM2, GRM2, GRM5, HBG1, HS3ST2, ID2, IER3IP1, IER5, IGFBP3, IGFBP5, IL10RA, IL33, IL34, KBTBD11, KCNA4, KCNAB1, KCNH2, KCNK12, KIRREL3, KLHL14, KLHL32, KPNA5, LAPTM5, LIN7A, LMO3, LPAR5, LRCH1, LRRC26, MAL2, MARCHF3, MASP1, MC4R, MEGF11, MPPED1, MRAP2, MRPL50, MYOZ2, NAPG, NEDD9, NELL2, NFYA, NGFR, NKAIN1, NPTX1, NR4A2, NR4A3, NSF, NSG2, NUAK1, NYAP2, OCA2, OMG, OTUD6B, P2RY13, PCOLCE2, PCSK9, PDYN, PELI1, PLA2G7, PLD6, PLK2, PLPPR5, PNPLA4, PPP1R3D, PTGES, RAP2A, RGS18, RIPPLY2, RNF182, RPL26, RPRML, RPS29, RPS4X, SDHAF1, SEC24D, SELPLG, SGMS1, SH2D4A, SHISA2, SIAH3, SIK1, SLAIN2, SLC35G1, SLF1, SMIM43, SPINT2, SRP9, STARD13, SULF2, SYN2, TENM3, TIGAR, TLE4, TMED7, TMEM108, TMEM119, TMEM160, TMEM161B, TMEM167B, TMPRSS13, TMSB4X, TOMM7, TRAPPC5, TREM2, TSHZ3, TYROBP, UBE2QL1, UQCR11, VSIG4, VSIR, VXN, WNT7B, ZCCHC10, ZNF181, ZNRF2

Column: srep21181-s3.xls-Sheet1-Unnamed_23
Caption: Supplementary Dataset 2
Genes (22): AHR, AMIGO2, ANKRD63, ARL17A, B3GNT2, BRINP2, CARD10, CCDC85C, CNIH3, EGLN3, GPR37, IRF2BP2, KCNJ9, LIME1, LMO7, NHLH2, PARD6G, PCDH8, SHISA2, SLC25A29, SOHLH2, TRIB1

Column: srep21181-s3.xls-Sheet1-Unnamed_27
Caption: Supplementary Dataset 2
Genes (46): ACAP3, AKAP8L, ANKRD24, ANO8, ANXA9, B4GALNT4, BICDL1, C19orf81, CLK1, COL11A2, CPNE9, CRYGC, CRYGS, CYP2D6, EIF5B, FBRSL1, FTCD, GDPD3, HES4, HRK, INSL5, KIFC2, KRTAP5-1, LMNTD2, LUC7L3, MICAL1, MUC6, MYH7, OLIG3, PNN, RBM25, RBM6, RGS11, SFSWAP, SH2B2, SNX32, SOX12, SRRM3, SYCE1, TSHZ2, UPF3B, VN1R1, ZNF133, ZNF793, ZNF814, ZRSR2

Column: srep21181-s3.xls-Sheet1-Unnamed_31
Caption: Supplementary Dataset 2
Genes (98): AHR, AKAP9, ALKAL1, AMIGO2, ARL9, ARRDC4, ASCL2, B3GAT1, B3GNT2, BCL11B, CARD10, CAV1, CCDC136, CCDC146, CCDC169, CFAP184, CLDN6, CNIH3, CNTN5, CORO2A, CTTNBP2, DAB1, DACT1, DLK2, EML1, FAM110B, FEZF2, FOSL2, FOXQ1, FRMD3, GDF9, GFRA2, GPR12, GPR37, GRIA2, GRIK2, GRM2, HSBP1L1, HTR4, ID2, IL1RAPL2, IL34, IQANK1, JMJD1C, KAZN, KCNH8, KCNJ9, KCNN2, KIF26A, KLF8, KLHL1, KRTAP3-2, LMO7, LRRTM4, MED13L, MEF2C, MSRA, MYO5B, NELL2, NFYA, NLRP2, NPIPB15, NPY4R, NR3C2, NR4A2, NR4A3, OPCML, OSBPL3, PCDH8, PCSK5, PIK3CD, PLCL2, PLK2, PTGES, QDPR, REEP6, RIPOR2, RORB, S100A10, SATB1, SERPINI1, SH3GL2, SOCS6, SOHLH2, SPHKAP, SPRR2A, SULT2B1, SYN3, TENT5A, TMEM178A, USP6NL, VSNL1, WASF1, WLS, ZNF385A, ZNF793, ZNF836, ZNF860

Column: srep21181-s3.xls-Sheet1-Unnamed_35
Caption: Supplementary Dataset 2
Genes (102): AFDN, AHR, AKAP5, AKAP9, AMIGO2, ANKRD44, ANKRD50, ANKRD63, ASCL2, ASTN2, B3GAT1, B3GNT2, BCL11B, BRINP2, CARD10, CLMP, CNIH3, COL25A1, CPEB4, CPNE5, CTTNBP2, CX3CR1, DAB1, DACT1, DNM3, DSEL, ERC1, FAM110B, FAM117B, FAM135B, FGF18, FRMD3, GABRB3, GPR12, GPR37, GRIA2, GRIK2, GRIK3, GRK3, HS3ST4, ID2, IGSF3, IKZF2, IL1RAPL2, IL34, KAZN, KCNH8, KIAA0319, KLHL1, LMO3, LMO7, LRRTM4, LSAMP, MACROD2, MCTP1, MED13L, NFYA, NPR3, NR4A2, NRCAM, NSF, PCDH8, PCSK5, PDE8B, PLK2, PRDM8, PRICKLE2, PRKX, RIPOR2, ROBO1, RORB, SATB1, SHB, SIPA1L1, SLA, SLC17A8, SMARCA2, SOCS6, SOHLH2, SORCS1, SOX4, SPHKAP, ST6GAL2, SYN3, SYNJ2, TBR1, TIAM2, TNIK, YPEL2, ZFP69B, ZFX, ZNF248, ZNF300, ZNF33B, ZNF385A, ZNF471, ZNF493, ZNF557, ZNF793, ZNF836, ZNF84, ZNF860

Column: srep21181-s3.xls-Sheet1-Unnamed_39
Caption: Supplementary Dataset 2
Genes (10): ADM2, ASCL2, B3GNT2, CBLN4, EGLN3, GPR37, KLF13, LRATD2, PARD6G, SLC25A29

Column: srep21181-s3.xls-Sheet1-Unnamed_43
Caption: Supplementary Dataset 2
Genes (21): ARL17A, ATXN1, CADM2, DOK6, FAM171B, FBXW7, FGF12, GPR22, KCNJ3, KRT31, LDAF1, MGLL, MKX, PDZD7, SLC35F2, SOHLH2, STC1, SYNDIG1, TNR, UBL3, VSTM2L

Column: srep21181-s3.xls-Sheet1-Unnamed_47
Caption: Supplementary Dataset 2
Genes (313): AAMDC, ACYP1, AGTRAP, AJUBA, AKAP14, ALKBH7, ANAPC11, ANG, ANKRD9, ANTKMT, ANXA1, ANXA2, AQP7, ARL6IP4, ARL6IP6, ASCL1, ATP5ME, BCL2L12, BCL7C, BLOC1S1, BLVRB, BMP8B, BOC, BOLA2, C12orf57, C14orf93, C1QL2, C1orf122, CAPS, CAPSL, CARD19, CBS, CCDC167, CCDC188, CCDC61, CCDC8, CCNB1, CCNDBP1, CCR10, CD151, CDC42EP4, CDCA4, CDKN2A, CDKN3, CEBPB, CENPK, CENPM, CENPQ, CENPW, CFAP107, CFAP144, CFAP299, CFAP300, CFAP45, CFAP77, CHCHD1, CHCHD2, CIB1, CIBAR2, CIMAP3, CIMIP2C, CITED4, CKS2, CLDN19, CLDN3, CLIC1, CMBL, CNIH4, COA4, COL9A1, COMMD4, CRB2, CRYGD, CTNNAL1, CXXC5, CYSRT1, DCXR, DEPDC1B, DERL3, DKKL1, DNAAF1, DNAAF3, DNAI1, DNLZ, DOK1, DPM3, DRC1, DSCC1, DUT, DYNLRB2, DYRK4, E2F1, EBPL, ECEL1, ECI1, EEF1D, EFNA4, EGLN3, EVA1B, FAM181B, FAM216B, FAM47E, FAM81B, FBXL15, FGFBP3, FIS1, FJX1, FLNC, FOXJ1, FST, FZD8, G6PC3, GINS2, GLYATL2, GP1BB, GP9, GPR39, GPX1, H1-5, H2AC11, H2AC20, H2BC26, H3C12, HACD4, HAT1, HES4, HES5, HES6, HIGD1B, HINT2, HLA-DPB1, HMG20B, HMGB2, HMGN2, HMGN3, HMSD, HOATZ, HPDL, HSD11B2, HSPB1, IAPP, ID1, ID3, IFI27L1, IFI27L2, IMPA2, INKA1, IRF3, ITGB3BP, KIF18A, KLHDC8B, KLHDC9, L3HYPDH, LAMTOR4, LFNG, LHX2, LMO1, LPAR2, LRRC23, LRRC26, LRRC46, LRRC75A, LRRC75B, LSM7, LYG2, MDFI, MDK, METRN, METRNL, METTL26, MFNG, MGARP, MID1IP1, MIF, MNS1, MORN5, MPST, MRPL53, MTHFS, MXD3, MYL6, MZT2A, MZT2B, NAA38, NANOS1, NDC80, NDUFA2, NDUFAF8, NDUFB2, NDUFB7, NEGR1, NFATC4, NICOL1, NKX2-3, NKX2-8, NME4, NMU, NR2E1, NR2F6, NT5C, NT5DC2, NUAK2, NUDT16, NUDT2, NUDT6, OBSL1, ODAD1, OIP5, ORMDL2, PAQR6, PBK, PCLAF, PDLIM3, PDZD7, PGAM2, PHB1, PHF19, PLIN5, PMAIP1, PPP1R17, PPP1R35, PSMB10, PSME2, PSRC1, PTTG1, PTX3, PYDC1, RAB32, RBBP8, REX1BD, RFX2, RHEBL1, RHOC, RIBC1, RMI2, RNASEH2C, RND2, RNF181, ROPN1L, RPP25L, RPS27L, RPS28, RSPH9, SAC3D1, SDF2L1, SDHAF1, SELENOM, SFR1, SFRP4, SHISAL2B, SIVA1, SIX5, SLC25A39, SLC27A5, SLC2A11, SLC2A4RG, SMDT1, SMIM5, SMO, SNRNP70, SOX2, SPA17, SPACA6, SPC24, SPMIP6, SPTSSA, STATH, STK33, SULT2B1, SYCE1L, TCF7L1, TEAD2, TEKT1, TIMM10, TMED1, TMEM120A, TMEM160, TMEM187, TMEM216, TMEM258, TMEM42, TMEM45A, TMEM52, TMX1, TNIP2, TP53I13, TPGS1, TRAPPC5, TREX1, TRIP6, TST, TTC29, TUBA1B, TUBB4B, TUBB6, TUSC1, UBE2S, UQCC3, VIM, VRK2, WBP1, XRCC3, YBX2, ZDHHC12, ZDHHC19, ZMYND12, ZNF114, ZNF219, ZNF511, ZNF593, ZNF688, ZNF771, ZWINT

Column: srep21181-s3.xls-Sheet1-Unnamed_55
Caption: Supplementary Dataset 2
Genes (29): AHR, AMIGO2, ANKRD10, ANKRD63, ARL17A, B3GNT2, BRINP2, CA8, CLMP, CNIH3, CTAG2, CTTNBP2, ENC1, FAM24B, GADL1, GRIA2, IKZF2, IL1RAPL2, IL34, KRTAP3-2, LMO7, NIPA1, NLRP2, PPP2R1B, RORB, SOHLH2, SPRY3, SYNJ2, ZFX

Column: srep21181-s5.xls-Female_biased-Supplementary_Table_4_Female_biased_expression_genes_between_brain_region_at_Early_childhood_stage
Caption: Supplementary Dataset 4
Genes (90): ADRA1D, ANKRD34C, ANO3, ATP2B2, ATP6V0A1, BSN, C11orf97, C1QB, C1QC, CACNG3, CALHM1, CAMK1G, CAMK2A, CAMKK2, CCKBR, CD74, CDH22, CDYL2, CHN1, CLEC4G, CPNE4, CPNE5, CPNE9, CRYM, CXCL11, CYP26B1, EGR4, ENC1, EPB41L4B, FAIM2, FAM163A, FAM43B, FCGR3A, FHL2, FSTL4, GALNT17, GALNT9, GPR26, GSG1, HLA-DRA, ILRUN, ITPKA, KCNAB2, KIAA0513, KLK5, MAL2, MAP1A, MAST3, MRAP2, NPPA, NPTX2, NPTXR, PACSIN1, PAK1, PDE2A, PDK3, PHYHIP, PPL, PRKCD, PRKCG, PTER, PWWP3B, RAB6B, RASD1, RBP4, RFTN1, RGS4, RIMS3, RPH3A, RUNDC3A, SERPINF1, SHISAL1, SLC17A7, SLC30A3, SLC6A7, SLC8A2, SOHLH1, SPTBN2, ST8SIA5, STAT1, SYN2, SYNPO, TAGLN3, TESPA1, TPRG1L, TRPM2, TUBA4A, TYRO3, UCHL1, VIPR1

Column: srep21181-s5.xls-Female_biased-Unnamed_16
Caption: Supplementary Dataset 4
Genes (32): AQP1, C1QTNF5, CD74, CDHR5, CLDN2, CLDN3, CLIC6, CP, ECRG4, FBP2, FOLR1, GPX3, HLA-DPA1, HLA-DRA, HPD, KCNJ13, KLK11, KRT5, MFRP, NXNL1, OTX2, PLA1A, RGS1, SCNN1A, SERPINF1, SFRP5, SLC13A4, SLC39A12, SLC5A5, TTR, TYRP1, WFIKKN2

Column: srep21181-s5.xls-Female_biased-Unnamed_24
Caption: Supplementary Dataset 4
Genes (558): A4GALT, ABCA8, ABI3, ABL1, ACACB, ACKR3, ACOT11, ACSL5, ACSS1, ACTMAP, ADCYAP1R1, ADGRG1, ADIPOR2, ADORA2B, AEBP1, AGTRAP, AHNAK, ALDH4A1, AMER2, AMOT, ANGPT2, ANGPTL4, ANKRD18A, ANKRD65, APOL1, APOL2, APOL3, APOL6, ARAP3, ARHGAP17, ARHGEF1, ARHGEF10, ARHGEF37, ARHGEF40, ARHGEF6, ARID5A, ARNT2, ARRDC2, ASAP3, ATAD3C, ATOH8, ATP1A2, ATP1B2, AXL, BBX, BCAR3, BCL6, BGN, BMP1, BMP7, BOC, BST2, BTN3A2, C10orf105, C11orf96, C19orf33, C1QTNF1, C1orf198, C2orf72, CABLES1, CAPS, CARMIL1, CASKIN2, CAVIN1, CCDC69, CCDC9B, CCL19, CD74, CDC42EP1, CDH20, CDH23, CDK18, CDK3, CDK6, CEBPB, CERCAM, CFAP44, CGNL1, CHI3L1, CHST14, CHST3, CHST6, CIMAP1B, CLIC6, COBL, COL16A1, COL18A1, COL27A1, COL5A3, COL9A3, COLGALT2, COX4I2, CPT1A, CRABP1, CRB2, CRTC3, CSF3, CSPG4, CST7, CTDSP1, CTDSP2, CTDSPL, CTXND1, CXCL16, CXCR1, DAAM2, DAB2IP, DCHS1, DDR1, DENND11, DENND2A, DENND2B, DGLUCY, DIO2, DIPK2B, DISP3, DLL1, DNM2, DOCK1, DOCK5, DTX3L, ECE1, EFHD1, EFS, EGFR, EHD2, EMP3, ENTPD2, ENTREP1, EPB41L2, EPHA2, ERBB3, ERBIN, ETS1, EYA1, F3, FADS1, FAM107A, FAM107B, FAM124A, FAM151A, FAM167A, FAM167B, FAM181A, FAM53B, FBF1, FBP2, FBRS, FBXL7, FBXW4, FCGR3B, FCGRT, FCN1, FES, FGF1, FGFR2, FGFRL1, FGR, FLNA, FLNB, FLT1, FMNL2, FNBP1, FOLR1, FOSL2, FOXJ1, FOXO4, FOXP4, FRMD8, FYCO1, FZD4, GAREM2, GARRE1, GAS2L1, GBP1, GFAP, GIGYF1, GJA4, GLI3, GLTP, GNA12, GPAM, GPR146, GPR17, GPR35, GPR37L1, GPR75, GPRC5B, GPT2, GRAMD4, GUCD1, HDAC11, HDAC7, HEG1, HELZ2, HEPACAM, HEPH, HEPN1, HERC6, HEYL, HIF3A, HIP1R, HLA-A, HLA-B, HLA-C, HLA-DRA, HLA-DRB1, HLA-DRB5, HLA-F, HMBOX1, HPSE2, HVCN1, ICAM1, IFI44, IFITM2, IFITM3, IGDCC4, IGSF11, IL18BP, IL1R1, IL2RG, IL4R, IL6R, INPPL1, INSR, IRF1, IRF7, IRF9, ITGA5, ITGA7, ITGB4, ITGB5, ITPKB, ITPR2, ITPRIP, KANK1, KANK2, KAT6A, KBTBD11, KCNIP3, KCNJ10, KCNJ13, KDM6B, KEL, KIAA0040, KIAA1755, KIF13A, KIF13B, KIF1C, KIF25, KLF4, KLHL21, KLKB1, LAMB2, LCN12, LDLR, LDLRAP1, LENG8, LFNG, LGALS9, LGR6, LIME1, LIMK2, LIMS2, LLGL1, LMOD1, LRCH4, LRIG1, LRP10, LRP4, LRP5, LRRC32, LRRC8A, LZTS1, MACF1, MAFF, MAPK4, MBP, MCC, MCM7, MICA, MMRN2, MOB3A, MOB3C, MOV10, MSI1, MSI2, MSN, MT1HL1, MTMR10, MTUS1, MVB12B, MXRA8, MYH14, MYH9, MYO10, MYO1E, MYO6, MYO9B, MYORG, NACC2, NCOR2, NDE1, NECTIN2, NEDD9, NEK6, NFKB2, NHERF1, NKG7, NOD1, NOS1, NOS3, NOTCH1, NOTCH2, NOTCH3, NPC1, NR4A1, NTN1, NTNG2, NTRK2, NUMA1, OSGIN1, OSMR, P2RX7, P2RY1, PACSIN3, PADI2, PAIP2B, PAPLN, PAQR8, PARP10, PARP12, PARP14, PARP9, PDE6B, PDGFRB, PDK4, PDLIM4, PDPR, PFKFB3, PGGHG, PGPEP1, PHF2, PHKA1, PHLDB1, PHLPP1, PHYHD1, PIEZO1, PKP4, PLA1A, PLA2G4B, PLCB3, PLCD1, PLCG1, PLD2, PLEC, PLEKHA4, PLEKHO2, PLPP3, PLSCR1, PLXNB1, PLXNB2, PLXNB3, PLXND1, PODN, PODXL, POU3F3, PPARA, PPARD, PPP1R16B, PRELP, PREX1, PREX2, PSD2, PSKH1, PTBP1, PTPRCAP, PVRIG, RAB31, RAPGEF3, RASL12, RASSF2, RAVER1, RBM38, RBPMS, RFX2, RFX4, RGMA, RHBDF1, RHBDL3, RHPN2, RIN2, RIN3, RNF213, RNPEPL1, ROCK1, RRBP1, RXRA, S100A12, S100A4, S100A8, S100A9, S1PR4, SALL1, SAMD4A, SAMD4B, SAP25, SBNO2, SCAMP2, SCAMP4, SCARA3, SCD, SEC14L1, SELENON, SEMA3B, SEMA3G, SEMA4A, SEMA4B, SERPINF2, SFT2D2, SGK1, SH3BP2, SHROOM4, SIGIRR, SIK1, SIX5, SLC12A7, SLC13A4, SLC15A3, SLC1A3, SLC25A26, SLC25A29, SLC27A1, SLC38A12, SLC38A3, SLC39A11, SLC44A2, SLC48A1, SLC52A3, SLC6A11, SLC6A12, SLC6A9, SLC7A5, SLCO4A1, SMARCD2, SMO, SMOX, SMTN, SNX33, SOCS3, SORBS1, SOX9, SP1, SPACA6, SPARCL1, SPEN, SPSB1, SRPK3, STARD13, STAT2, STAT3, STAT5A, STK38, STON2, SUN2, SYDE1, SYNM, SYTL4, TAF1C, TBL1X, TBX2, TCF3, TCF4, TCIRG1, TEAD1, TEAD3, TFCP2L1, TFEB, TGFB3, TGM2, TIMP1, TIMP3, TJAP1, TJP1, TJP2, TLCD5, TLN1, TMBIM1, TMC6, TMEM109, TMEM139, TMEM150A, TMEM184B, TMEM235, TMEM278, TMEM63A, TMEM94, TMPRSS5, TNC, TNFAIP6, TNFRSF10B, TNFRSF1A, TNFRSF1B, TNFRSF6B, TNFSF13, TNK2, TNR, TNRC6C, TNS1, TNS2, TNS3, TP53, TP53BP2, TP53INP2, TPP1, TRH, TRIB1, TRIM25, TRIM47, TRIM56, TRIM65, TRIP10, TSPOAP1, TTC7A, TTR, TYMP, TYRO3, UAP1L1, UBA7, UNC93B1, USP54, VANGL2, VAV2, VSIR, VWF, WASF2, WFS1, WNK1, WNT7A, WNT7B, WSB1, WWC3, XAF1, XKR8, YAP1, ZBTB16, ZBTB47, ZC3HAV1, ZCCHC24, ZDHHC11B, ZEB2, ZFP36, ZMIZ1, ZNF276, ZNF652, ZNF692, ZNFX1, ZNRF3

Column: srep21181-s5.xls-Female_biased-Unnamed_40
Caption: Supplementary Dataset 4
Genes (60): ACKR1, ADRA1D, ANGPTL4, ANKRD33B, ANKRD52, APOL6, BHLHE40, BST2, CD74, CDH4, CELSR2, COL23A1, CRABP1, CSF1, CSRNP1, CXCL11, DAGLA, EFR3B, FAM167B, FCGR3A, HELZ2, HLA-B, HLA-C, HLA-DRB1, ICAM1, IFITM3, IRF7, KLK5, KMT2D, LGALS3BP, LGALS9, LRRC8A, LYNX1, MAST3, MX1, PARP10, PCDH1, PER1, PLA1A, PLXNA2, PTPRF, RASD1, S100A4, SEC14L5, SEMA3F, SERPING1, SLC15A3, SLC52A3, SLC9A1, SLCO4A1, SOCS3, SOHLH1, ST8SIA5, STC1, TGM2, TNFRSF1B, TPPP, UNC93B1, VSIR, ZBTB16

Column: srep21181-s5.xls-Female_biased-Unnamed_48
Caption: Supplementary Dataset 4
Genes (31): ANGPTL4, B2M, BST2, C19orf33, CD74, CRABP1, CRLF1, CSRNP1, FCGR3A, FPR1, GPX3, GSTM5, HELZ2, HLA-B, HLA-C, HLA-DPA1, HLA-DRA, HSPB8, IFI30, IFITM3, LGALS3BP, PLA1A, PLAAT4, S100A11, S100A4, SLC52A3, SLCO4A1, SPP1, TIPARP, TYROBP, UNC93B1

Column: srep21181-s6.xls-Male_biased-Supplementary_Table_5_Male_biased_expression_genes_between_brain_region_at_puberty_stage
Caption: Supplementary Dataset 5
Genes (350): ABHD17A, ACOT1, AIP, AKR7A2, ALKBH7, ANKRD9, ANTKMT, APCDD1, APOC1, APOC2, APOE, ARPC1B, ASPDH, ASPHD1, ATP5F1D, ATP5ME, AURKAIP1, B4GALNT4, BAD, BCAN, BCKDHA, BCL7C, BLOC1S1, BLVRB, BSG, BST2, C12orf57, C19orf25, C19orf53, C1QA, C1QB, C1QC, C1QL1, C1QTNF4, C1orf122, C1orf54, C3AR1, CAPG, CBR1, CCDC124, CCDC142, CCDC85B, CD320, CD63, CD74, CDC42EP5, CENPX, CERS1, CHCHD5, CHI3L1, CHLSN, CIAO2B, CLDN5, CLIC1, CLPP, CLU, CNTFR, COPZ2, CORO1B, COX4I1, COX6A1, CRYL1, CSRP1, CTXN1, CTXND1, CYBA, DCXR, DDX3Y, DEFA3, DLL3, DNPH1, DPM3, DPP7, DRAP1, EEF1B2, EEF1G, EGFL7, EIF1AY, ELOB, EMC10, EMC6, ENHO, ENO3, EPHX1, ETFB, ETNPPL, EVA1B, EXOSC4, FAM181B, FAU, FCER1G, FIS1, FTH1, FTL, FUT5, GADD45GIP1, GCDH, GDF1, GFAP, GIPC1, GJA4, GLIPR2, GMFG, GPR39, GPX4, GSTP1, GUK1, H1-10, H1-2, H2BC4, HAGHL, HAPLN2, HES4, HLA-A, HLA-DRA, HMGN2, HSPA1A, HSPA1B, HSPB1, HSPB2, HSPB6, IFI27L2, IFI30, IFI35, IFI44, IFITM1, IFITM2, IFITM3, IGFLR1, IL17RB, INO80B, IRF7, ITM2C, JOSD2, JUND, KCP, KDM5D, LAMTOR4, LDHD, LGALS1, LHPP, LMAN2, LOC730098, LRP3, LSM7, LYPD1, LYZ, MBP, MCRIP1, MCRIP2, METRN, MFGE8, MICOS13, MIF, MISP3, MOSPD3, MPST, MRPL34, MRPL53, MRPS34, MT1F, MT2A, MT3, MTLN, MYL5, MYL6B, MZT2B, NAA38, NANOS3, NDRG2, NDUFA11, NDUFA13, NDUFA2, NDUFA3, NDUFB7, NENF, NICOL1, NKAIN4, NKX6-2, NLGN4Y, NMB, NME3, NME4, NOP53, NPB, NT5C, NUBP2, NUDT16L1, NUPR1, OAS1, OAZ1, OLFM2, OST4, OXLD1, PARD6A, PAXX, PCDH11Y, PCSK1N, PEBP4, PET100, PEX39, PFN1, PGAM2, PGLS, PHPT1, PLA2G5, PLEKHB1, PLIN3, PLSCR3, PNMT, POLR2F, POLR2I, POLR2J, POLR2L, PPDPF, PPM1J, PPP1R14A, PPP1R35, PRR7, PSMB10, PSMB8, PSMB9, PTMA, PTTG1IP, PYCARD, RABAC1, RAMP1, RARRES2, RERG, REX1BD, RFXANK, RHOC, RLBP1, RNASE2, ROMO1, RPL12, RPL13, RPL18, RPL18A, RPL27A, RPL28, RPL32, RPL35, RPL36, RPL37A, RPL38, RPL8, RPLP1, RPS10, RPS11, RPS15, RPS15A, RPS16, RPS18, RPS19, RPS2, RPS21, RPS25, RPS27, RPS3, RPS4Y1, RPS9, RRAD, S100A1, S100A11, S100A12, S100A13, S100A16, S100A8, S100A9, SCAND1, SELENOM, SERF2, SERPINH1, SHARPIN, SHISA4, SHISA8, SIGIRR, SIRT2, SLC25A1, SLC27A5, SNORC, SNTA1, SOX15, SOX3, SPI1, SSNA1, TAGLN2, TATDN1, TAX1BP3, TFPT, TGFB1, TLCD1, TMBIM1, TMED1, TMEM100, TMEM160, TMEM176A, TMEM176B, TMEM219, TMEM238, TMIGD2, TMSB4Y, TNFSF12, TNFSF12-TNFSF13, TNFSF13, TNNI3, TNNT1, TP53I3, TPD52L1, TPGS1, TPT1, TRAPPC5, TRAPPC6A, TREM2, TRIM21, TRIR, TSC22D4, TSPO, TST, TTC38, TUBA1C, TUBB2B, TUFM, TYROBP, UBA7, UBE2L6, UBL5, UQCC3, UQCR11, USE1, USF2, USP9Y, UTY, VAMP5, VAMP8, VSIR, VWA1, WBP1, YBX1, YIF1A, YJEFN3, ZFY, ZNF467, ZNF524, ZNF688, ZNF771, ZNF787, ZNF90, ZNHIT1
